Paper: PMC10279500
Source: Rummagene, which extracts columns of genes from supplementary tables. Genes are given as human symbols even where the study used another organism, and not in the table's order.

Column: JIR2023-9946911.pdf-2-Unnamed_0
Genes (12): CRY1, PER1, PER3, CSNK1D, PER2, BMAL1, NR1D1, CLOCK, CSNK1E, BHLHE40, CRY2, BHLHE41

Column: JIR2023-9946911.pdf-2-CSNK1E
Genes (12): PER3, CRY1, PER1, BMAL1, CLOCK, BHLHE40, PER2, CRY2, NPAS2, NR1D1, CSNK1D, BHLHE41

Column: JIR2023-9946911.pdf-2-Unnamed_1
Genes (9): NPAS2, CRY2, CSNK1D, NR1D1, PER1, BHLHE41, BMAL1, CLOCK, BHLHE40

Column: JIR2023-9946911.pdf-3-CSNK1E
Genes (5): PER1, NPAS2, PER2, NR1D1, PER3
